Gene lists read by software from the paper's tables and supplementary files (Rummagene). Names were converted to human gene symbols, whatever the organism studied; row order is not kept.

Genes (16): ANKDD1A ARHGEF1 ARPP19 B9D1 CALD1 FCGRT FGL1 FUS IMPA1 MAP7D3 MYL6 NICN1 SMARCC2 TNIP1 TUBB3 ZBP1
Column: 10020_2021_Article_294.nxml--id

Paper: PMC8034091
